Source: Rummagene, which extracts columns of genes from supplementary tables. Genes are given as human symbols even where the study used another organism, and not in the table's order.

Genes (42): MSX1, MEF2B, TAF6, HES1, TCF19, ZNF775, CITED4, ZNF296, SOX12, RAX, ATRX, ASH1L, SALL1, GTF2IRD2, ZNF837, KCNIP3, ZFHX4, RARG, MLXIP, EP300, GLI4, SCAND1, THAP8, CREBBP, ATOH1, IRF9, ZNF382, ZNF467, HDAC9, ING2, GTF2H3, ING5, SNAI1, ZNF768, THAP3, ZNF784, GSC, ZNF692, PATZ1, SATB2, ZNF652, POU4F3
Column: elife-34817.nxml--GENE
Caption: one gene SATB2 has both activities fall into this class. These are shown in **Table 1**  Transcription factors and chromatin modifiers that exhibit significant changes in gene expression upon Atoh1 transduction into human sensory epithelia.The left column lists gene names followed by gene descriptions. AB T is the average transcript abundance in the Atoh1 treated samples (as FPKMs). AB C is the average abundance in the control samples. LOG2 is the log base2 fold change of Atoh1 transfected compared to the controls. FUNCT indicates whether a given gene is a transcription factor (TF) or a chromatin modifier (CM). Names in bold are genes that show a > 2 fold change in expression (and p<0.05) across all three comparisons (they are part of the 441 differentially expressed genes, see Materials and methods and Results). Genes in plain text show statistically significant changes in all comparisons, but only pass >2 fold in at least one comparisonATOH1RAXZNF296POU4F3CITED4GTF2IRD2SNAI1ZNF775MEF2BSOX12ZNF784ZNF837IRF9ZNF692GTF2H3ZNF382EP300ZFHX4ASH1LATRXSATB2HDAC9TCF19HES1ZNF467GSCSALL1KCNIP3THAP3MSX1SCAND1ING2MLXIPZNF652PATZ1RARGGLI4THAP8ING5TAF6ZNF768CREBBP

Genes (256): ACTG1, PRKCZ, MDH2, TWF2, NOD2, KIF1A, HNRNPA3, BLNK, DDO, ACTN1, ADPRHL1, EMX2, SLC34A3, CLDN9, FBXO15, CALML4, RIBC2, RPS16, RABL2A, LRRC27, SYT17, WNT7A, PLAAT1, ARTN, CEL, TAS1R1, PARP6, PSMD3, HSP90AB1, CAMK2B, NME3, UBA7, SPTBN1, IP6K3, RHPN1, CACNA2D2, XPNPEP1, NONO, CDC50B, RSPH9, IGFBPL1, RPS3, LHX4, OXTR, EIF3D, FUCA1, AKNAD1, SLC7A4, SPTAN1, AMPH, CPEB3, SH3GLB2, YARS1, ATP2A3, IFIT1, MOGAT1, HK2, PCSK9, INPP5J, SYTL1, GOT1, CTBP2, SACK1A, CABP1, POU4F2, RAB3A, SNCG, ACAT2, CNDP2, EVL, PAWR, TPI1, TPPP, MVP, RAX, SRSF1, TEKT1, ATOH1, AGBL4, MYO15A, AIG1, AGBL2, THOP1, GALNT14, SCG3, FUT1, PFKL, STK32C, CHRNA1, SLC25A6, IRX2, H2AC25, ACTC1, BARHL1, PIP4K2A, ALB, CLEC18A, GRP, TBC1D2, UBXN10, PA2G4, GNG8, LUC7L2, NAT14, RAB36, DNAAF4, FBXO16, PGAM1, HSD17B14, ESRP2, RAB25, LRRC26, CGN, DNALI1, TUBB4B, GATD3, CACNA1D, TRPM2, MARVELD3, EHD3, EIF3B, PACRG, ILDR1, FANK1, TRIM45, RPH3AL, NPEPPS, EEF2, CPE, MCF2L, APBB3, ANKRD24, ENO1, AACS, SH3GL2, BTN2A2, TBC1D7, TCTN2, RSPH1, PTPRN2, KCNE2, GLB1, TACSTD2, RGS11, GAPDH, PPM1J, MYL3, CYB561D2, CNNM2, LRRC43, AP3M2, HERC3, PFKP, LDHA, FN3K, SPAG8, UCKL1, CES2, HSPA2, CLRN1, WDR19, REM2, PPFIA3, ENO4, CHCHD6, NPEPL1, RAB11B, TMEM184A, MYO1C, MTMR11, ZFR2, CCDC146, AARS1, ARHGDIA, LRRC10B, EIF3F, FSCN1, SLC35F3, TMEM130, ATP5F1B, GAL, ARF1, SUMO2, UBXN11, ABCC8, SYT7, RIC3, TOM1, NMNAT3, TMC1, LDB3, KCNH8, GAA, CLSTN3, ST3GAL5, RSPH4A, DDB1, CKB, FSCN2, FHAD1, NSFL1C, TOLLIP, CFAP184, OSCP1, GPI, ENO2, TTLL3, TKT, DLEC1, WWC1, CCDC88B, ODAD3, SLC27A2, TTC24, CRTAM, SLC16A5, CA2, TOX2, KNDC1, CRTAC1, TEKT2, MORN1, CYP17A1, FMN1, MRPS6, POU2AF1, FCHO1, TMPRSS6, CRB3, RASSF10, SSTR2, CCDC60, ADCY8, CIMAP1B, PGK1, RPRM, SEMA6B, STAC, TMEM183A, PKHD1L1, ANP32A, MAPK8IP2, IMPDH1, TDRD5, RRP12, SP110, NDUFV1, WDR1, IMPDH2, EDN2, B3GNT4, DNAI7, AK7, ARPC4, PRDX6, PCP4L1
Column: elife-34817-supp1.docx-0-GENE
Caption: but did not reach statistical significance. These markers of HC maturation are listed in **Supplementary file 1**  Known and putative hair cell markers that exhibit upregulation in gene expression upon Atoh1 transduction into human sensory epithelia.The left column lists gene names followed by gene descriptions. AB T is the average transcript abundance in the Atoh1 treated samples (as FPKMs). AB C is the average abundance in the control samples. LOG2 is the log base2 fold change of Atoh1 transfected compared to the controls. REFERENCE indicates the published results showing supportive evidence that the given gene is a putative hair cell marker (1) Cai et al. (2015); (2) Scheffer et al., 2015; (3) Shin et al. (2013). Names in bold are genes that show a > 2 fold change in expression (and p<0.05) across all three comparisons (they are part of the 441 differentially expressed genes, see materials and methods and results). Genes with an asterisk (*) are putative Atoh1 downstream targets based on Groves et al publication. Genes in plain text and above the thick bottom line show statistically significant upregulation in all comparisons, but only pass > 2 fold in at least one comparison. Genes below the thick bottom line do not pass any of the above significance thresholds and show at least upregulation in all comparisons

Paper: PMC6078492
